Paper: PMC12527457
Gene lists read by software from the paper's tables and supplementary files (Rummagene). Names were converted to human gene symbols, whatever the organism studied; row order is not kept.

Column: dgaf124.nxml-Table_2-Gene
Genes (12): CLPP, IGSF10, MCM9, MSH6, NLRP11, PDE3A, PLEC, POLR2C, POLR3H, PRKD1, PSMC3IP, STAG3

Column: dgaf124.nxml-Table_3-Gene
Genes (56): ABCA4, AMH, ANKRD31, ARRB1, ATM, BLM, BMP15, BMP8B, BMPR2, BNC1, BRCA2, BUB1B, DMC1, DST, EIF4ENIF1, ESR1, EXO1, FANCF, FANCL, FANCM, FIGNL1, FOXO4, FSHB, FSHR, GDF9, GHR, HELQ, INSL3, IRS4, KIT, LARS2, LHX8, LLGL1, MCM8, MCM9, MEI1, MEIOB, MLH1, MLH3, NBN, NOBOX, NRIP1, PATL2, PRDM9, REC8, RNF212, SETX, SMC1B, STAG3, SUN1, SYCP1, TSC2, UBR2, YTHDC2, ZNF462, ZP1

Column: dgaf124.nxml-Table_4-Gene
Genes (6): ARRB1, DND1, MEF2A, MMS22L, PCIF1, RXFP3
